Paper: PMC9355437
Source: Rummagene, which extracts columns of genes from supplementary tables. Genes are given as human symbols even where the study used another organism, and not in the table's order.

Column: jbra-26-03-0482.nxml--MARKERS
Caption: and CD117 were used for characterization. Markers and their respective fluorochromes are specified in **Table 1**  Assortment of cell surface markers and their respective fluorochromesCD29CD166CD106CD49dCD31CD54CD34CD140bCD117CD90CD105CD73ABCG2CD14HLADR
Genes (11): NT5E ABCG2 ALCAM ICAM1 CD34 VCAM1 THY1 ITGB1 KIT PECAM1 CD14
